Paper: PMC8242334
Gene lists read by software from the paper's tables and supplementary files (Rummagene). Names were converted to human gene symbols, whatever the organism studied; row order is not kept.

Column: mmc7.docx-0-Gene_symbol
Caption: Supplementary Table S2The 35-gene signature
Genes (35): ADH1B BIRC5 BLM CCNB2 CDC6 CDCA2 CDCA3 CIP2A CYP4B1 DEPDC1 E2F7 FANCI FOLR1 FOXM1 GINS1 GINS2 GTSE1 MAD2L1 MAMDC2 MTFR2 NR3C2 OIP5 PARPBP PBK PLA2G1B PRC1 PRR11 PTHLH RRM2 SCN7A SFTPC SLC2A1 SPC25 TTK VEPH1
